Paper: PMC5893174
Gene lists read by software from the paper's tables and supplementary files (Rummagene). Names were converted to human gene symbols, whatever the organism studied; row order is not kept.

Column: fj.201700453RR.nxml--Gene_symbol
Caption: pathway were significantly down-regulated: COX-1 (Ptgs1, −2.339 fold) and PGI synthase (Ptgis, −2.800 fold) (**Table 4**)  List of down-regulated genes with the greatest fold decrease in Arid5b−/− myoblasts relative to Arid5b+/+ myoblastsZfp932Ly6aPTGISSOSTDC1Tcrb-JAQP5PDE7BSELPGCHFRPTGS1
Genes (7): GCHFR, PDE7B, PTGIS, AQP5, SOSTDC1, SELP, PTGS1
